Gene lists read by software from the paper's tables and supplementary files (Rummagene). Names were converted to human gene symbols, whatever the organism studied; row order is not kept.

Genes (42): GAPDH, HOXA1, HOXA10, HOXA11, HOXA13, HOXA2, HOXA3, HOXA4, HOXA5, HOXA6, HOXA7, HOXA9, HOXB1, HOXB13, HOXB2, HOXB3, HOXB4, HOXB5, HOXB6, HOXB7, HOXB8, HOXB9, HOXC10, HOXC11, HOXC12, HOXC13, HOXC4, HOXC5, HOXC6, HOXC8, HOXC9, HOXD1, HOXD10, HOXD11, HOXD12, HOXD13, HOXD3, HOXD4, HOXD8, HOXD9, TCEAL1, TUG1
Column: cddis2014201x4.xls-Sheet1-Supplementary_Table_S1
Caption: Click here for additional data file

Paper: PMC4047917
